Paper: PMC11330447
Gene lists read by software from the paper's tables and supplementary files (Rummagene). Names were converted to human gene symbols, whatever the organism studied; row order is not kept.

Column: 42003_2024_Article_6704.nxml-Table_1-Name
Genes (7): ACO1 FGFR1 GPX4 IREB2 SOD2 TFRC TP53
